Paper: PMC10584904
Source: Rummagene, which extracts columns of genes from supplementary tables. Genes are given as human symbols even where the study used another organism, and not in the table's order.

Column: 41368_2023_253_MOESM2_ESM.docx-0-Gene_Symbol
Caption: the WDR5 over-expressed group compared to the Vector group, with 9 genes up-regulated and **2**  Supplementary Table 2. The differentially expressed genes in WDR5 overexpressed SCAP compared with Vector group
Genes (35): SOBP LOC102724428 NUPR1 ASNS FOSB ID4 NR4A3 EGR1 APCDD1L PRSS3 PSAT1 NR4A1 CHAC1 TAC1 SLC1A4 PYGL G0S2 IL6 INHBE CYP1B1 ECM2 NR4A2 GDF15 PTGS2 NPTX1 TIAM1 ATF3 FBN2 SEL1L3 HAS3 POSTN VLDLR COL15A1 CBS HES1
